Gene lists read by software from the paper's tables and supplementary files (Rummagene). Names were converted to human gene symbols, whatever the organism studied; row order is not kept.

Genes (9): TRIM29 VLDLR LPCAT1 S100A13 DDOST CKAP4 IFITM1 CD34 MCOLN3
Column: fimmu-16-1728932.nxml-Table_2-LASSO

Genes (10): STOM RNF183 SDC1 FMOD RAB2A IFITM1 SLC15A3 ATP8A1 ENPP1 TRIM29
Column: fimmu-16-1728932.nxml-Table_2-SVM

Genes (7): CD34 TRIM29 RAMP2 IFITM3 AP3S1 AP2A1 NCOA4
Column: fimmu-16-1728932.nxml-Table_2-XGBoost

Genes (39): S100A7 IFITM2 VLDLR ANXA6 ANK3 NR4A3 LRRK2 LPCAT1 IFITM3 SLC36A1 CFTR CALCRL SERPINB3 ANPEP HYAL2 BST2 PTGDR CORO1A CDX2 HLA-DOB SERPINA3 ENPP1 PTGDS TRIM29 SORL1 GNLY HYAL1 SLC7A5 SDC3 CLU AKR1B10 SLC15A3 C3 STOM CHGA IFITM1 ADA RAMP2 CST7
Column: fimmu-16-1728932.nxml-Table_2-MCC_10

Genes (10): LPCAT1 ENPP1 CD34 STOM TRIM29 SLC15A3 IFITM3 VLDLR RAMP2 IFITM1
Column: fimmu-16-1728932.nxml-Table_2-Elements

Genes (903): VPS33B WDR24 DNASE2 PSAP RAMP3 SLC11A2 SLC37A3 LPCAT1 SDC3 AP1G1 LARS1 NCOA7 IFI30 ATP11B CLCN4 HEXA RRAGC RABGEF1 TMEM45B DDOST ACLY STXBP2 GNS VPS41 VLDLR MEAK7 SRC CD1C MYO6 AP3S2 GALNS AP3D1 SPAM1 LGMN RAB3D ANXA2 RAB39A ATP6V1G1 CLTA ATP13A2 PLA2G5 NEU4 TBC1D7 RAB38 CLTCL1 PLEKHM1 ARSB RHEB VPS16 TXNDC5 HLA-F ATP10B CKAP4 GDI2 HSP90AA1 WDR45B SLC35F6 LAMP5 SRPX RAB14 CEACAM8 AP1B1 PPP3CB GGH SH3BP4 BRI3 HLA-DRA PIGR TMBIM1 LITAF SNCA VAMP8 LRBA ITFG2 TMEM192 CLTB NEU3 P2RX4 DNAJC5 DRAM2 RAB20 P2RX7 AP1S1 FCER1A TIPE2 SFTPD RRAGB STS AKTIP LAMP2 ZFYVE26 ATP6V1A CMTM6 SYT11 ZFYVE16 PGAP6 HLA-DMA ECE1 VOPP1 CTSK ACTR10 VPS26A VPS45 DEF8 WDR59 ARSD NAGPA SDC1 TGFBRAP1 CTSL FMOD USP5 HSPA8 GM2A CACNG3 FPR1 GCA ATP6V1B2 CHMP1B TRAPPC1 NFAM1 GPR137 CTSZ PIP4P1 UEVLD SERPINA3 TM4SF5 RB1CC1 PLAAT1 ATP6V0B CHMP4B CLCN3 IRGM TLR8 ARRDC3 RAP1B IL4I1 SLC66A1 MAN2B2 CXCR2 SFTPB CREG1 ACP5 ADAM8 PYCARD SPPL2A CLVS2 SPNS1 NCF2 SYTL4 NPC2 CACNG2 GAK KERA LAMP3 ASB15 SPACA7 CTSV ADA KICS2 TCIRG1 NHLRC3 GGA3 SULT1C2 FUCA1 IL1B SPACA3 ATP6V1C1 CSPG4 LYSET NDUFC2 HFE MIOS FABP5 CDX2 EVA1A SRGN BIN1 CLVS1 GPC6 DEFA4 MMD STX7 VPS36 STK11IP TFE3 ITM2C TMEM106B CTSA B4GALT1 CAPN1 PLD1 ORM2 LUM CLCN5 CLNK RNF167 RNF183 VAPA ABCA5 SLC15A3 CTSF RAB7B KNL1 GLB1 ABCA1 PIK3CD MITF CCZ1B M6PR STARD3NL CACNG8 DEPDC5 FNIP2 MAN2B1 RAB3A ENTPD4 AP4M1 SEH1L TM9SF1 DAB2 AHNAK NCF1 NKG7 ATP6V0E1 CTSW SNX1 VAT1 EGF GPC2 DEPTOR NDP MARCHF9 ATG14 NPC1 ARSG TYR STARD3 CBL PRTN3 KIF5B LAT2 NEDD4 SLC30A3 CHMP5 MRGPRX2 SLC44A2 PPT1 FNBP1 ATP6V0E2 PLD3 RAB37 ATG16L1 HYAL4 LAPTM5 DSN1 TAB2 ABCC10 VPS13C PYGB CST7 CCT8 ZNRF1 TREX1 CD68 GLA CD1B NAAA CHMP7 SYNGR1 OMD LYZ IFNAR1 ATP6V0A4 HEXB ADA2 GGA2 ATRAID DRAM1 FTL DPP4 SLC38A9 KIT NAGA CTSD STOM MCOLN1 BCAN ATP6AP2 FCMR CACNG7 AP3B1 MCOLN3 SESN2 FHIP1B AP3S1 RUBCNL MAP1LC3A GNPTG HLA-DRB4 GUSB HLA-DOB C9orf72 AP4E1 HLA-DRB1 SLC7A5 GPLD1 CTSB RAB9A TNFAIP3 ATP6V1F GNAQ GNAI3 SIDT1 FUCA2 ABCD4 DENND3 PA2G4 PINK1 CPNE1 VIPAS39 BLOC1S6 CYB561 SLCO4C1 ZKSCAN3 ACP4 RHOB PTGDR VAMP4 SNX2 ADRB2 NDEL1 DMXL2 LRRK2 TSC2 HDAC6 NEU2 CPPED1 PSMD1 PTGES2 CTSS LRRC8A MANBA MTOR IRAG2 TIAL1 GNB4 ELAPOR1 VMA22 MGST1 AP1S2 EEF1A1 TECPR1 OCLN VPS18 CTSC OSTM1 RNASET2 AP5M1 RAB12 MBTPS1 SNAP23 CRYAB USP4 TRIP10 SORT1 ATP6V1E1 GNB1 PPT2 CDIP1 MLST8 MILR1 SGSH HYAL3 CPQ CLN3 PCSK9 ACR RNASE3 S100A13 CD74 SDC2 AP2M1 GYG1 RRAGD MYO5A SERPINB3 GZMB ATP11C LRP2 HYAL1 GOPC VMA21 TCN2 UVRAG CHID1 ARHGAP45 PRELP BPI CFTR TASL BECN1 ATP6V1C2 SPPL2B ABCB6 ATP6V0D2 IGF2R TMEM59 ARG1 NSG1 ABCA3 AP1G2 CLN8 ELAPOR2 ANK3 B2M TUBB4B GC EPDR1 UNC93B1 CALR BBC3 SNX16 CYB561A3 HCK HRG LITAFD RUBCN SLC31A2 BORCS7 AP5S1 CP WDR7 LYN AP3M1 UBXN6 RNASEK UBA52 PADI2 FNIP1 C6orf120 GGA1 IDS CEACAM6 ARL8B SPPL2C FYCO1 SNAPIN CTSO CSPG5 BST2 NAPSA CD34 GNLY NCAN TINAG GRP PRKN MPO ATP6V0A2 ARRB1 GNA11 CHGA SNX27 CSF3R CD164 NAPG CBLIF NCSTN CHMP2A VCP HEBP2 HLA-DQA2 MARCHF8 CLTC KIF13A PRKCD CLEC16A CD63 VPS35 RNF13 SLC3A2 CPNE3 ADORA2B RAB44 GCC2 SUMF1 TMEM97 LAMTOR3 VPS54 CHMP6 WWOX BLOC1S5 ROCK2 IFITM1 TMEM165 CLU DEFA3 PTGDS GABARAP AGA MLC1 SNAP29 GPC1 ACP2 UNC13D VNN1 CHMP4A LAMP1 TSG101 FASLG CTSH OCIAD2 SEC13 GNAI1 RAB27A MARCHF3 HLA-DPA1 CYBRD1 PIK3C3 KCNE2 WDR48 SCARB2 TSLIG3A SLC17A9 CYLC1 PLA2G10 VMA12 GIMAP5 TRAK1 HLA-DOA HPS6 SLC7A14 HRNR TOM1L1 PSAPL1 WDR41 GDAP2 RDH14 NSG2 SPAG9 RRAGA PLA2G3 GPRASP1 MVB12A ATP6AP1 ENPP1 DAGLB RNASE6 S100A7 MYL11 BGN KXD1 SHKBP1 AKT1 NPRL3 FLCN TMEM25 DCN CUBN ATP6V1D CAPN2 GAA TPP1 EHD3 DMXL1 BACE1 TMEM163 AP1M2 FRK HYAL2 SLC12A4 TRAF3IP3 VPS4A SPAAR GBA1 OGN TMEM150C PRSS16 MREG ARSA TOM1 KCNQ1 CHMP3 DTX3L SZT2 LAPTM4B SLC15A4 WASHC5 BORCS6 GALC PI4K2A PIP4K2A TLR3 CLN5 ANKRD27 GFAP VPS13A FAF2 ATP6V1H CXCR4 RNF152 ATP11A NR4A3 AP3B2 SLC30A4 ATP6V0C USE1 ACE MPEG1 OCA2 STX3 GPR155 ABCB9 HLA-DQB1 USP6 DNASE2B SPHK2 IDUA MFSD12 BORCS5 PSEN1 ABCA13 UBA1 CACNG5 FTH1 MARCHF2 SLC26A11 SLC39A8 TINAGL1 SERPINB13 GPC5 HOOK2 VPS13B HGS CAP1 RPS6KC1 KPTN HLA-DRB3 LAT RPTOR MAP6 LHCGR APOB MFSD1 GPC4 HMGXB4 SYK VPS33A PLBD2 PIK3CG VPS53 CD81 LIPA ACAN LMBRD1 CCZ1 PDGFRB NCOA4 AKR1B10 PIP4P2 RAB34 HLA-DQB2 LRRC8E ANPEP CLCN6 CYB5R3 AP5B1 SDC4 AP3M2 HAP1 ANXA6 CD1E BLOC1S1 AGRN DOC2A MAPK1 SURF4 SLC48A1 LAMTOR4 TSC1 CLCN7 C3AR1 ARL8A SIDT2 AP2S1 AP2B1 MAGT1 ATP8A1 LDLR INSR ACP3 PLEKHF1 CHMP4C SQSTM1 DEFA1 GPR15LG RNF128 SORL1 CORO1A SPG11 NCF4 CHIT1 TOLLIP FLOT1 MYH9 BLOC1S3 SLC2A6 ELANE PXK TM6SF1 ATP6V0A1 CALCRL SLC18A2 RAMP2 GLIPR1 TRIM23 CTSE HGSNAT AP1M1 DIAPH3 TTR TRPM2 MINAR2 ARSK BORCS8 SLC30A2 CCT2 RASGRP1 SLC36A1 GRN EPG5 OCIAD1 RMC1 RILP HPS4 HLA-DMB NEU1 SYT7 AP4B1 PLA2G15 SCARB1 TSPAN8 PLA2G4E CHMP1A SCN11A SLC17A5 ANK2 BTK NBR1 RNF19B GNB2 PLAAT3 RAB9B HAS2 TPCN1 MYO7A ABHD6 TMEM9B PRSS2 ASAH1 GRIN2B VTI1B AP2A2 RAB2A NPRL2 GPR137B TMEM175 WDR11 GNPTAB LAMTOR5 KLHL22 CDC50A DNAJC3 PIK3R4 RAB7A IFITM3 VAMP7 PLBD1 TLR7 CACNG4 COL6A1 TMEM179B TPCN2 CPLX2 MFSD8 MARCHF1 IMPDH1 ATXN3 PRSS57 GLMP MGRN1 RTN4 NSF BECN2 OCRL RETN KCNE1 HPSE EEF1A2 IST1 HPS1 CD1D ENPEP TFEB GPC3 ANXA11 CTBS PCDHGA3 ABCA2 HOOK1 VPS39 SLC29A3 SLC49A4 BLOC1S2 DNAJC13 NAPRT ABCD1 MTM1 ATP6V0D1 HLA-DRB5 PIP4K2B SLC46A3 HOOK3 GPR143 RBSN SIAE MNDA HSD17B1 SCYL2 RAB5C PLEKHF2 VASN AP2A1 HLA-DQA1 PI4KB PLAC8 CLN6 BLOC1S4 TMEM74 LNPEP C3 SLC39A14 TRIM17 LAPTM4A PRDX6 CTNS KLC2 PLEKHM2 TMEM79 NAGLU SNX6 VCAN ACTR2 GPR137C ZNRF2 CCDC91 GZMH PRF1 LAMTOR2 AZU1 SLC2A8 SNX14 FFAR4 SMPD1 VPS11 TMEM63A SLCO2A1 RNASE2 CHMP2B PIKFYVE AP4S1 SLC11A1 PDE1C SLC38A7 DPP7 LYST HSPG2 TMEM9 TRIM29 LAMTOR1 VPS4B DYNC1H1 WDR81 TSPAN1 CSF3 PRCP SLC45A2 IFITM2 HLA-DPB1 TUBB PCYOX1 SDCBP ANKFY1 LRP1 SLC36A4 BCL10 AP1S3 POFUT3 TLR9 SERPINB1 CTSG CRHBP
Column: DataSheet1.csv--Gene_Name

Paper: PMC12832330
